Source: Rummagene, which extracts columns of genes from supplementary tables. Genes are given as human symbols even where the study used another organism, and not in the table's order.

Genes (7): AKAP3, CDK1, BUB1, CDC42, ACTA1, CCNA2, SRC
Column: ijms-20-04236.nxml--Node_Name; ijms-20-04236-s001.xlsx-Controllers-Hubs_BottleNecks
Caption: (http://bioinformatics.psb.ugent.be/webtools/Venn, 06/12/2019), eleven nodes (see Figure 5) were either hubs and bottlenecks, listed in **Table 5**  Role of MN controllers in mammalian sperm physiology, where knownADPKACDC42SRCCCNA2cAMPAKAP3CDK1ACTA1BUB1[Ca2+]iRhoA

Genes (24): CDC20, CDKN1B, PTTG1, MAD2L1, CCNA2, PLK1, CDC16, ACTA1, CCNB1, CDC23, PRC1, CCNB2, ANAPC10, SRC, BUB1B, CKS1B, AKAP3, CDK2, BUB1, CDK1, NEK2, BUB3, ANAPC1, CDC42
Column: ijms-20-04236.nxml--Unnamed_0

Genes (26): CDKN1B, AKAP3, CCNB2, CDC20, PLK1, PRC1, PTTG1, NEK2, SRC, CDC23, BUB1B, CDK2, CKS1B, MAD2L1, CCNE1, CDC42, CCNA2, ANAPC10, BUB1, CDK1, MAPK1, BUB3, ANAPC1, CDC16, CCNB1, ACTA1
Column: ijms-20-04236-s001.xlsx-Hubs-name; ijms-20-04236-s001.xlsx-Bottle_Necks-Unnamed_4
Caption: Click here for additional data file

Paper: PMC6747110
